Paper: PMC5158031
Source: Rummagene, which extracts columns of genes from supplementary tables. Genes are given as human symbols even where the study used another organism, and not in the table's order.

Column: pone.0168271.s006.docx-0-Gene_name
Caption: the index patient and identified 35 homozygous and 10 compound heterozygous variants and InDels (**S4**)  Variant found homozygous in the affected boy, CIC01293.1Variant nomenclature was determined with a software (Alamut v2.4, Interactive Biosoftware, Rouen, France). 2Conservation: “Highly” means that the same amino acid is conserved in 100 species; “Moderately” means that the amino acid residue varies less than 5 times among species at this position but is conserved in primates; “Weakly” means the amino acid residue varies between 5 to 7 times; if the amino acid residue varies more than 7 times it is qualified as “Not conserved”. # means that the amino acid residue at the same position changes among primates, but not necessarily with the same amino acid change as the one found in the patient. 3ExAC gives the minor allele frequency in a large population from various ethnicities. “Unknown” means that the given change has not been reported in ExAC database. 4Retinal expression is determined using UniGene results (http://www.ncbi.nlm.nih.gov/unigene). 5Protein domains and splice effect predictions (Alamut v2.4, Interactive Biosoftware; MaxEntScan, http://genes.mit.edu/burgelab/maxent/Xmaxentscan_scoreseq.html, [33]; Splice Site Prediction by Neural Network, NNSPLICE, http://www.fruitfly.org/seq_tools/splice.html, [34]; Human Splicing Finder v.2.4.1, HSF, http://www.umd.be/HSF/#, [35]). G protein-coupled receptor, GPCR; seven-transmembrane domains, 7TM; immunoglobulin-like, plexins, transcription factors domain, IPT/TIG; flavin adenine dinucleotide, FAD.(DOCX)  Click here for additional data file
Genes (35): STRIP1 CHRNA5 CPA4 RERGL PRUNE2 GNAT1 SLC13A1 CCDC171 SLCO2A1 APOB DUOX2 IFRD2 FN1 FOCAD CEMIP2 CHRNA9 OR4A15 DMD PLCH2 RFX7 MPHOSPH9 ADAM33 NELL1 ZNF215 RELN HNF4G PLXNA4 NPFFR1 KALRN DVL1 HLTF GPR37 UBAP1L MLPH SLC16A4

Column: pone.0168271.s007.docx-0-Gene_name
Caption: patient and identified 35 homozygous and 10 compound heterozygous variants and InDels (S4 and **S5**)  Variant found heterozygous in the affected boy, CIC01293.1Variant nomenclature was determined with a software (Alamut v2.4, Interactive Biosoftware, Rouen, France). 2Conservation: “Highly” means that the same amino acid is conserved in 100 species; “Moderately” means that the amino acid residue varies less than 5 times among species at this position but is conserved in primates; “Weakly” means the amino acid residue varies between 5 to 7 times; if the amino acid residue varies more than 7 times it is qualified as “Not conserved”. # means that the amino acid residue at the same position changes among primates, but not necessarily with the same amino acid change as the one found in the patient. 3ExAC gives the minor allele frequency in a large population from various ethnicities. “Unknown” means that the given change has not been reported in ExAC database. 4Retinal expression is determined using UniGene results (http://www.ncbi.nlm.nih.gov/unigene). 5Protein domains and splice effect predictions (Alamut v2.4, Interactive Biosoftware; MaxEntScan, http://genes.mit.edu/burgelab/maxent/Xmaxentscan_scoreseq.html, [33]; Splice Site Prediction by Neural Network, NNSPLICE, http://www.fruitfly.org/seq_tools/splice.html, [34]; Human Splicing Finder v.2.4.1, HSF, http://www.umd.be/HSF/#, [35]).(DOCX)  Click here for additional data file
Genes (5): SLC25A29 PLEC VPS33B WSCD1 FOXS1
